Paper: PMC12008120
Gene lists read by software from the paper's tables and supplementary files (Rummagene). Names were converted to human gene symbols, whatever the organism studied; row order is not kept.

Column: supplementarydata-07022025-mis_elaf006.docx-0-gene; supplementarydata-07022025-mis_elaf006.docx-1-Gene; table-s1_elaf006.docx-0-gene; table_s2_elaf006.docx-0-Gene
Genes (20): CCL2 COXFA4L2 CRYAB CXCL8 FLG G0S2 IGF2 KISS1 KLK3 KRT81 KRTAP2-3 MLANA NTS PHGR1 S100A9 S100P SPINK1 SPINK6 TFF1 TFF3
